Paper: PMC9329542
Source: Rummagene, which extracts columns of genes from supplementary tables. Genes are given as human symbols even where the study used another organism, and not in the table's order.

Column: fendo-13-891313.nxml--Cytokine
Caption: of the OB-OC-MΦ axis, which together maintain bone homeostasis through crosstalk in various ways. **Table 1**  Summary of the effects of cytokines in the OB-OC-MΦ axisM-CSFRANKLOPGWNT5AWNT16WNT10BBMP-2Semaphorin 4DTNF-αIL-1IL-6IL-12IL-18IL-10OPNOSM
Genes (11): WNT5A, WNT10B, IL1B, IL6, IL10, TNFSF11, OSM, WNT16, IL18, SPP1, TNFRSF11B
